Paper: PMC12467474
Gene lists read by software from the paper's tables and supplementary files (Rummagene). Names were converted to human gene symbols, whatever the organism studied; row order is not kept.

Column: jogh-15-04279.nxml-Table_1-Gene
Genes (24): APEH ATP8B4 CD248 CLEC18A COG4 CRLF3 CTC1 DRC9 H2BC18 HEATR3 KMT5A LRPPRC MPHOSPH6 PLA2G4B POLI RPA2 STAG3 STN1 TGS1 TNF TNXB UBA7 VARS2 WDR81

Column: jogh-15-04279.nxml-Table_2-Gene
Genes (12): ATP8B4 CD248 CRLF3 DRC9 KMT5A LRPPRC PLA2G4B POLI RPA2 STAG3 TGS1 UBA7
